Gene lists read by software from the paper's tables and supplementary files (Rummagene). Names were converted to human gene symbols, whatever the organism studied; row order is not kept.

Genes (195): ABCG2 ADARB1 ADCY3 ADCY9 ADGRG6 ADK AGAP1 AGBL4 AK5 AKT3 ALPK1 ANAPC4 ANK3 AP1S1 ARG1 ASIC2 AXIN1 BACH1 BDNF BMAL1 BORCS7 BRWD1 C12orf42 CACNB2 CADPS2 CALCR CCDC171 CCND1 CCNE1 CDH13 CDH9 CDK11B CELF1 CHP2 CLVS1 CPNE4 CRTAC1 CSMD1 DDC DGKG DGKI DHX36 DLG2 DNALI1 DPH6 DPYD E2F3 EBF1 ELP3 ENTPD6 ERBB4 EXT1 FBXL17 FBXL18 FEZ2 FGFR1 FGFR4 FHIT FIBCD1 FKBP1A FOXO3 FRRS1L FTO GADD45G GALNTL6 GGNBP2 GIPR GNAQ GNAT2 GOLGA3 GRID1 HIVEP1 HIVEP2 HMGB1 HS6ST3 HSD17B12 HTR1A IFT56 IPO9 JAKMIP3 KCNB2 KCNH2 KCNJ11 KCNJ12 KDM1A KIT LHCGR LINGO1 LINGO2 LRRC55 LSAMP LYZL4 MACF1 MAD1L1 MAFB MAGI2 MAML3 MAP3K3 MASP2 MAST3 MEX3A MFAP3 MICALL1 MLIP MLLT10 MPPED2 NBEAL1 NCKAP5 NEGR1 NFAT5 NFIL3 NKX2-4 NLGN1 NPY NRG1 NRXN1 NRXN3 OLFM1 OTUD7A PATJ PDE1C PDE4B PDS5B PGPEP1L PHACTR1 PHF2 POC5 PPARG PRKG1 PRKN PRMT2 PRMT6 PTP4A1 PTPRA PURG RABGAP1L RALYL RANBP17 RASA2 RBBP6 RBMS1 REEP3 RERE RGS12 RIT2 RMC1 RPS6KA5 RPTOR RSU1 RTN4RL1 SALL3 SALL4 SCARB2 SEC16B SETD5 SGCZ SH2B1 SLC22A3 SLC39A8 SMCO4 SNX19 SOX5 SPHKAP SSBP2 SSR3 SYT14 TCEA2 TCF7L2 TEX29 TFAP2B TMEM160 TNIK TNRC6B TRAF3 TRIM47 TRIM66 TRIP12 TRPM3 TRPS1 TSNARE1 TUSC3 UNC79 VPS11 WNK1 XKR6 XXYLT1 ZBTB20 ZBTB35 ZBTB7A ZBTB7C ZCCHC7 ZCCHC8 ZFPM2 ZMIZ2 ZNF536
Column: elife-82674-supp1.xlsx-BMI-Nearest_gene
Caption: × 10−8 with traits of interest identified by previously conducted genome-wide association studies (GWAS; **Supplementary file 1**)  Genetic variants associated with metabolic traits of interest

Genes (26): ADCY3 ADCY9 AGBL4 CADM2 CELF1 CYP17A1 ETV5 FOXO3 FTO GPR61 LINGO2 MC4R NRXN3 PDXDC1 PGPEP1 POC5 PPARG QPCTL SEC16B SKOR1 TCF7L2 TRIM66 TUFM ZBTB38 ZNF646 ZZZ3
Column: elife-82674-supp1.xlsx-Waist_circumference-Nearest_gene
Caption: × 10−8 with traits of interest identified by previously conducted genome-wide association studies (GWAS; **Supplementary file 1**)  Genetic variants associated with metabolic traits of interest

Genes (122): ACVR1C ADAMTS8 ADH1B ANK3 ANKRD28 APOE ARID4A ARPP21 BARHL2 BCKDHB BDNF BMAL1 CADM2 CADPS CCDC171 CCNE1 CDH13 CDKAL1 CEMIP CEP192 CMIP CNTN2 COBLL1 COL11A1 COL4A2 CPED1 CPNE4 CRADD DCST2 DGKG DGKQ DGLUCY DLAT DLG2 DNAJA3 DNAJC27 DOT1L DYM EPB41L4B ERBB4 EYA2 FAM13A FAM180B FFAR4 FGFR1 FNDC3B FOXO3 FTO GIPR GPC6 GRB10 HMGB1 HSPA4 INKA2 IQCH JUND KCNB2 KCNJ12 KIAA1328 KLF13 LACTBL1 LHCGR LINGO2 LONRF2 LPL MAML3 MAPKBP1 MCC MECOM MED27 MEIS1 MICOS10 MLLT10 MLXIPL MPPED2 NFAT5 NRXN3 ONECUT1 PATJ PCK1 PCNX1 PEPD PGPEP1 PHC1 PLCB3 PNKD POC5 PTPDC1 RBPJ REEP3 RFLNA RIT2 RMC1 RNF123 RSBN1L RSPO3 SCN2A SDCCAG8 SGCD SH2B1 SLC22A3 SLC35F5 SLCO3A1 SNX10 SRPK2 TAOK2 TBC1D22A THADA TNFAIP8 TNRC6B TRAF3 TRIM66 TRIP12 UQCC1 VPS11 WNK1 WNT2 WSCD2 ZMIZ1 ZNHIT3 ZNRF3 ZZEF1
Column: elife-82674-supp1.xlsx-Waist_hip_ratio-Nearest_gene
Caption: × 10−8 with traits of interest identified by previously conducted genome-wide association studies (GWAS; **Supplementary file 1**)  Genetic variants associated with metabolic traits of interest

Genes (180): ABCB10 ABCC8 ACSL1 ADCY5 AFF3 AP3S2 APOE ARAP1 ARID5B ARL15 ARPP21 ART3 ARVCF ATP2A1 ATXN7 AUTS2 BDNF BEND3 BEND7 BNIPL BPTF BRAF CASR CBX1 CCDC9B CDH7 CDKAL1 CEP68 COL27A1 COPB1 CRHR2 CRTC1 CRY2 CRYBA1 CRYBA2 CTBP1 CTRB2 CTTNBP2 CYTH1 DDC DEPDC5 DGAT2 DMRT2 DNAH7 DNAJC2 EMSY EPB41L4B ERBB4 ERN1 ETAA1 EYA2 FADS2 FAF1 FAIM2 FBRSL1 FTO FXYD2 GALNT3 GCDH GCK GCKR GINS2 GIP GPSM1 GRB14 GRID1 HAUS6 HNF1A HNF1B HNF4A HS6ST3 HSF1 IGF1R IGF2BP2 IPO9 JADE2 JAZF1 JMJD1C JMY KCNH7 KCNJ12 KCNQ1 KDM3A KLHL21 KSR2 LAMA1 LAMC1 LARP1B LCORL LHFPL3 LINGO2 LMF1 LTBP3 MACF1 MAML3 MBNL1 MGAT1 MNAT1 MOB1B MSRA MTNR1B MTOR MYO19 MYO5C NDUFAF6 NEGR1 NFATC2 NHSL1 NKX6-3 NLGN1 NPAS3 NRXN3 NSD1 NUS1 OR5B17 PARD3B PDXDC1 PEPD PGM1 PIGC PML PNPLA3 PPARG PPP4R3A PRDM5 PTGFRN QSER1 RAB3C RALY RASGRP1 RBM6 RFX3 RMC1 RNF6 RPTOR RREB1 SCD5 SEC16B SEC23IP SETD5 SGCZ SLC12A8 SLC22A3 SLC2A2 SLC30A8 SLC9B1 SLIT2 SLX4 SPHKAP SPRY2 SRGAP2 STAG1 STAU2 STEAP2 STK35 TCF7L2 TET1 TFAP2B THADA TMEM106B TMEM219 TOM1 TRAF3 TRPV5 TSPAN8 UBE2E2 UBE3C USP44 VPS53 WFS1 WNT8A WSCD2 YTHDF2 ZBTB26 ZBTB38 ZBTB46 ZFPM1 ZMIZ1 ZNF236 ZZEF1
Column: elife-82674-supp1.xlsx-Type_2_Diabetes-Nearest_gene
Caption: × 10−8 with traits of interest identified by previously conducted genome-wide association studies (GWAS; **Supplementary file 1**)  Genetic variants associated with metabolic traits of interest

Genes (22): ADCY5 AMT ARAP1 C2CD4B CDKAL1 CRY2 DNLZ ELP1 FADS2 G6PC2 GCK GCKR GLIS3 GLS2 GRB10 IGF2BP2 MTNR1B RREB1 SLC2A2 SLC30A8 TCF7L2 WARS1
Column: elife-82674-supp1.xlsx-Fasting_glucose-Nearest_gene
Caption: × 10−8 with traits of interest identified by previously conducted genome-wide association studies (GWAS; **Supplementary file 1**)  Genetic variants associated with metabolic traits of interest

Genes (13): ARL15 COBLL1 FAM13A FTO GCKR HIP1 IGF1 MAP3K19 PEPD PPARG RSPO3 TCF7L2 TET2
Column: elife-82674-supp1.xlsx-Fasting_insulin-Nearest_gene
Caption: × 10−8 with traits of interest identified by previously conducted genome-wide association studies (GWAS; **Supplementary file 1**)  Genetic variants associated with metabolic traits of interest

Genes (37): ABO ADCY5 ANK1 ARAP1 ATAD2B ATP11A ATXN2 CCT3 CDH3 CDKAL1 CERS2 EMG1 ERAL1 FADS2 FAM234A FN3KRP FNDC3B FTO G6PC2 GAS6 GCK HK1 KCNQ1 MTNR1B MYO9B PIEZO1 SCRN3 SLC20A2 SLC2A2 SLC30A8 SPC25 SPTA1 TCF7L2 TMC6 TMPRSS6 USP4 YKT6
Column: elife-82674-supp1.xlsx-HbA1c-Nearest_gene
Caption: × 10−8 with traits of interest identified by previously conducted genome-wide association studies (GWAS; **Supplementary file 1**)  Genetic variants associated with metabolic traits of interest

Genes (71): APOLD1 AQP1 ARHGEF25 ARL14EP BCAR3 BCAS3 BMPR1B C1orf21 CAPRIN1 CCT6A CDKAL1 CENPP CRB1 DDHD2 DENND2B DGKH ERBB4 FAM193A FARP2 FOXC1 GDF2 IGF1 INPP5A IRF6 KAT2B KDF1 KDM4B KLF14 L2HGDH LCORL LRCH1 MARK3 MEF2A MEIS1 MERTK MLF1 MSRA MYBPC2 NCOA7 NFATC2 NIBAN2 NRG4 PHTF2 PLXNB2 PPM1E PPP2R2D PTPRD RAD52 RBFOX1 RBMS1 RGS6 RXFP2 SEMA4A SKI SOX5 SYT1 SZT2 TASOR2 TERT THADA THSD7B TMEM108 TOP3A TRIP12 TSNARE1 USP4 WDR7 XPR1 YES1 ZBTB10 ZBTB20
Column: elife-82674-supp1.xlsx-Hypertension_SBP-Nearest_gene
Caption: × 10−8 with traits of interest identified by previously conducted genome-wide association studies (GWAS; **Supplementary file 1**)  Genetic variants associated with metabolic traits of interest

Genes (54): ACVR1C AKR1B10 ANO1 ATAD5 AUTS2 BANK1 BEND7 BTBD3 CCKBR CD160 CDK17 COLEC11 CSRNP3 CTBP2 CYP27A1 FOXK1 GIPC2 GRM7 GTF2I HSPA4 IGFBP7 KIF2A MAST4 MBNL2 MECR MMP14 MORC3 NCOR2 OPRM1 OR51E1 PCDH17 PDP2 PIAS1 PIEZO2 PIK3R3 PKD2L1 POLN PPM1A PRSS50 PTGES3 PTK2 SNX6 SORBS3 STARD6 STIM2 SWAP70 TGFB2 TMEM107 TRIM13 TRMT10C ZAP70 ZFAND2A ZNF462 ZSCAN2
Column: elife-82674-supp1.xlsx-Hypertension_DBP-Nearest_gene
Caption: × 10−8 with traits of interest identified by previously conducted genome-wide association studies (GWAS; **Supplementary file 1**)  Genetic variants associated with metabolic traits of interest

Paper: PMC10147379
